Paper: PMC10172993
Gene lists read by software from the paper's tables and supplementary files (Rummagene). Names were converted to human gene symbols, whatever the organism studied; row order is not kept.

Column: main.nxml--Gene_name
Caption: expression of 8 proteins in the proteome, TCGA and GSE30784 dataset were shown in **Table 1**  Eight proteins affected the OS of OSCC patientsLGALS1CSTASPINK5PTX3ENDOUASAH1RAB11FIP1ST6GALNAC1
Genes (8): CSTA PTX3 ASAH1 RAB11FIP1 LGALS1 SPINK5 ENDOU ST6GALNAC1

Column: mmc3.xlsx-Table_S1-Table_S1_Correlations_between_proteins_and_metabolites
Genes (7): PTX3 CSTA ST6GALNAC1 ASAH1 LGALS1 ENDOU SPINK5
